Paper: PMC7941472
Gene lists read by software from the paper's tables and supplementary files (Rummagene). Names were converted to human gene symbols, whatever the organism studied; row order is not kept.

Column: CNR2-3-e1286-s002.xlsx-supplementary_table_3-Unnamed_1
Caption: ≥ |2| is 109 which shows same direction of expression in two datasets (Table **S1**)  Table S1. The common DEGs in two datasets (GSE 119056 and GSE4122) with adj. P.value <0.05 and log FC ≥|2| which show same direction of expression. Table S2. The red lines show DEmiRs with adj. P.value <0.05 and log FC ≥|2| in OV cancer tissues. Table S3. Interactions of differential expressed (DE) miRNAs with DE mRNAs. The stars show applied databases for each interaction. Table S4. Functional annotation of hub genes in co‐expression network by DAVID database. Table S5. The common genes DEG PPI network and miRNA network. Table S6. Dysregulated TF‐miR‐gene interations in ovarian tumors  Click here for additional data file
Genes (74): CHI3L1, HMGA1, RIPK4, TFAP2C, SLC16A4, FOXL2, CLSTN2, CDK1, FXYD6, ANK2, BIRC5, CKS2, KLF2, TSPAN12, SNX10, C1orf21, SAA1, NRG2, FGF2, GATA4, FOSB, ARHGAP6, TPX2, LRRC17, ADAM28, IDH2, VDR, ITM2A, DSC2, WNT4, ECEL1, IFI27, RNASE4, TTK, CORO2A, HOXB2, EDNRA, DSP, SPP1, ADRB3, SLC34A2, IGFBP1, CRIPTO, GATA6, B3GALT2, STAR, CHEK1, LYPD1, PGAP6, CXADR, PDGFD, AKAP12, FOXA2, LEFTY2, TRHDE, CHST7, GSTM5, SOX9, HLF, UCP2, KRT8, KIT, FHL2, ZFPM2, KRT18, ST14, PMAIP1, SLC22A3, KLF4, CCN5, CELSR1, MAG, IGFBP5, LTBP4

Column: CNR2-3-e1286-s002.xlsx-supplementary_table_5-Supplementry_Table_5_The_common_genes_DEG_PPI_network_and_miRNA_network
Genes (69): FOSB, FHL2, CCN5, LRRC17, PDGFD, MAG, TSPAN12, TPX2, KRT18, IFI27, KRT8, RIPK4, LTBP4, ST14, NRG2, TTK, KLF2, HLF, WNT4, CXADR, SNX10, FOXA2, GATA4, CHI3L1, BIRC5, KLF4, SLC16A4, IGFBP5, CRIPTO, ADRB3, CELSR1, GATA6, STAR, EDNRA, CDK1, SOX9, PMAIP1, GSTM5, LYPD1, ANK2, CKS2, LEFTY2, CHEK1, SLC22A3, CORO2A, TRHDE, UCP2, IDH2, CLSTN2, TFAP2C, AKAP12, VDR, SPP1, ZFPM2, IGFBP1, B3GALT2, ADAM28, CHST7, KIT, HOXB2, FOXL2, FGF2, DSC2, PGAP6, HMGA1, DSP, ARHGAP6, ITM2A, SAA1

Column: CNR2-3-e1286-s002.xlsx-supplementary_table_6-Suplementary_Table_6_Dysregulated_TF-miR-gene_interations_in_ovarian_tumors
Genes (10): KLF4, GATA6, FOXA2, HMGA1, SOX9, TFAP2C, FOSB, GATA4, VDR, HLF

Column: CNR2-3-e1286-s002.xlsx-supplementary_table_6-Unnamed_1
Genes (39): CXADR, GATA6, SOX9, CLSTN2, IDH2, WNT4, DSC2, PGAP6, GSTM5, SLC34A2, CHST7, RIPK4, IGFBP1, ADRB3, TFAP2C, CKS2, KRT8, KLF4, KRT18, TTK, ITM2A, BIRC5, CELSR1, FOXA2, PMAIP1, STAR, HLF, HMGA1, RNASE4, SLC16A4, CHEK1, LRRC17, VDR, TSPAN12, CHI3L1, HOXB2, GATA4, CDK1, ZFPM2
